Paper: PMC3975093
Gene lists read by software from the paper's tables and supplementary files (Rummagene). Names were converted to human gene symbols, whatever the organism studied; row order is not kept.

Column: fimmu-05-00128.nxml--Gene
Caption: signaling in rheumatoid arthritis (p = 1.02E−12), type I diabetes mellitus signaling (p = 1.0**4**)  List of PBC-associated genes analyzed with ingenuity pathways analysis software 8.0 IPAIL6IL4IL17AIL13IL12RB2IL12HLA-DQB1HLA-DPB1CTLA4
Genes (50): ABCD1 ATP12A ATP5F1A BCAP31 BGN BRCC3 CDK16 CFP CHST7 DDX41 FGD1 FUNDC2 GTPBP6 HCCS HOXD4 IDH3G IDS IRAK1 JADE3 KBTBD6 MAGEA3 MAGEA6 MAGEA9 MAGED4B MTCP1 MTM1 MTMR8 NHS ORC1 PDZD4 PRKX PRPF38A RIBC1 RNF128 SCLY SHROOM4 SLC10A3 SLC9A6 SLITRK2 SLITRK4 SMARCA1 SSR4 TAF9B TCEAL6 TUSC3 UBL4A VCF2 YIPF6 ZIC3 ZNF182

Column: fimmu-05-00128.nxml--ID
Genes (6): CXCR5 HLA-B IFI44L IFIT1 IL6 SMARCA1

Column: fimmu-05-00128.nxml--Genes
Genes (8): CTLA4 HLA-DPB1 HLA-DQB1 IL12RB2 IL13 IL17A IL4 IL6
